Paper: PMC12353839
Source: Rummagene, which extracts columns of genes from supplementary tables. Genes are given as human symbols even where the study used another organism, and not in the table's order.

Column: 41591_2025_3835_MOESM3_ESM.xlsx-Supplementary_Table_2-Unnamed_1
Genes (212): ACADS ACBD7 ACOT12 ADGRF1 ADH1B ADI1 AGR2 AIMP1 AKR1C4 AKT2 ALK APBB1 APOE ARF1 ARFGAP1 ARFIP2 ARL1 ARL2 ARL5B ARMC5 ASRGL1 ATG7 ATXN10 AUH BACC1 BCDIN3D BCL2L2 BPTF BRD1 BRK1 BTG1 C14orf93 CALCR CAMK2B CAMLG CARD18 CCDC24 CCL25 CDA CDK5RAP3 CDKN2B CEP20 CHCHD7 CHFR CKAP2 CLEC4D CLGN CLUL1 COA7 COASY COG8 COMTD1 COPS2 COPS8 CRACR2A CRADD CRYZL1 CSDC2 CTF1 CYB561D1 DCUN1D5 DDHD2 DERL1 DFFA DHRS9 DIPK1C DNAJB9 DPYS FADD FAM209B FAM241A FCHSD1 FMO3 FOXO1 FUT2 GALE GALK2 GDPD1 GFUS GLUL GNAI3 GPI GSTZ1 HAX1 HBZ HLA-DRB3 HS3ST4 HS3ST5 HSD17B8 HYKK HYPK IFNA14 IGSF9B IL26 IL31RA ING4 IRF6 ITPK1 KCTD13 KCTD2 KIAA0319L KLK6 KMT2C KPNA1 KRT1 KRT19 LIMK1 LMO4 LOC102724197 LRRN1 MAD2L2 MADCAM1 MAGED1 MAP1LC3B2 MAPK6 MAPK8 MB21D2 MCF2L MEOX1 MIMS1 MOB4 MRPL38 MTMR7 MVK MYL6B NAALADL1 NDE1 NECAB3 NEIL1 NFIA NIP7 NLGN3 NOSIP NR1H4 NSDHL NUDT7 OTULIN P4HA2 PDK2 PDP1 PGK1 PHGDH PHYHIP PICK1 PLCB1 PLEKHO2 PNOC POP7 PPP1R1A PPP3CA PPP3R1 PRKG1 PSG5 PSMA1 PSMB10 PSME1 PSME2 PTPMT1 RAB43 RAD51C RCVRN RDH16 RFNG RLBP1 RND1 RNF122 RNF128 RNF146 RNF215 RPN2 S100A13 SARS1 SCP2D1 SELENOS SH2D3C SLC27A2 SLIT2 SMARCC1 SMOC1 SNRPF SPC25 SPINK13 SPINK14 ST8SIA1 STAR SULT1B1 TAGLN2 TBC1D24 TBCA TCF12 TIMM13 TLR2 TMA16 TMOD2 TMOD3 TP53I11 TRIM54 TRIML1 TSSK1B TTLL12 UBA2 UBE2G2 UCHL5 UCK1 VPS29 WNT10B YWHAB YWHAE ZNF41 ZNF483 ZRANB1 ZW10

Column: 41591_2025_3835_MOESM3_ESM.xlsx-Supplementary_Table_4-Unnamed_1
Genes (55): ADAM11 AKT2 APOE ARL2 BCDIN3D BIRC2 BTG1 C1orf56 CAPG CDA COMTD1 COTL1 CRP CRYZL1 CTF1 DCUN1D5 DHRS9 DIPK1C DMKN FMO3 FOXO1 GALK2 HID1 HYOU1 IFI16 IFIT2 ING4 ITPK1 KCTD2 KRT19 LRRN1 MAPK6 METTL1 MOB4 MTMR7 NEFL OTULIN PHGDH PPP1R3G PSG5 PSMB10 RDH16 RFNG S100A13 SNAP23 SNRPF SPC25 ST8SIA1 STXBP6 TBCA TCF12 TP53I11 VPS29 WNT10B ZW10

Column: 41591_2025_3835_MOESM3_ESM.xlsx-Supplementary_Table_7-Unnamed_2
Genes (202): A2M ACAD9 ACOT7 ACP1 ACSL1 ANKRD29 ANP32A AP1B1 AP2A1 AP3S1 APBB1 APOD APOE ARFGEF2 ARL8A ARPC1A ATP12A ATP1A2 ATP6V1F C1QC CACNB3 CAMKK1 CAND2 CAP1 CAVIN1 CCT3 CCT7 CD44 CD99L2 CELF2 CHMP3 CHP1 CLPTM1 CLTC COL6A1 COPS7A CRK CSNK2A2 CSTB CTSB CUL5 CYC1 DDAH2 DMXL2 DNAJC6 DNPEP DYNC1H1 DYNLRB1 ECHS1 EHD2 EIF2AK2 EIF3B EIF3E EIF4A1 EIF5 EMD ENDOD1 ENPP6 EPHA4 ERMN FABP3 FMNL2 FSD1L FUS FXR1 FXYD1 GAA GBE1 GLO1 GLS GNAZ GNG4 GNG5 GNPDA2 GRB2 GSN GSTM1 GSTM5 HACL2 HDAC2 HIBADH HK1 HSD17B12 HSP90AB1 HTRA2 IARS1 IDH3A IPO7 IPO9 KCTD12 KHDRBS1 KIAA1217 KIF21A LAMA2 LAMC1 LARP1 LCMT1 LMO7 M6PR MACF1 MAP1LC3B MARS1 MAT2B METTL26 MLEC MPST MT-CO2 MTCH2 MTMR1 MYADM MYH14 MYLK NDUFB4 NEBL NFASC NOVA2 NPY NRXN1 NT5DC1 OPALIN P4HB PAFAH1B2 PAK1 PARVA PGAM1 PHYHIP PIK3R1 PIN1 PKP4 PLCD1 PLEKHB1 PLLP POR PPM1F PPP1CB PPP1CC PPP2CA PPP2R5D PRRT1 PSMB2 PSMB7 PSMD7 PSME2 PTPRA RAB31 RAB3A RALB RANBP1 RAP1A RDH13 RHOB RHOG RPL13A RPL18A RPL28 RPL6 RPS28 RRAGA RTRAF RYR2 SAR1B SART3 SELENBP1 SERINC1 SERPINB6 SKIC8 SLC4A1 SMAP2 SNCB SNRPD2 SNX2 SNX3 SNX5 SOD2 SPRYD4 SRSF3 STK39 SV2A TCP1 TKT TMED7 TMEM205 TMEM35A TMOD2 TMT1A TOM1 TPM1 TPM2 TPPP TUBA1A TUBB4A TUBB8 TXNDC17 UBA1 UFC1 UGP2 UQCR11 VARS1 VCAN VDAC2 WNK1 YARS2

Column: 41591_2025_3835_MOESM3_ESM.xlsx-Supplementary_Table_10-Unnamed_1
Genes (39): AKT2 APOE ARL2 BCDIN3D BTG1 CDA COMTD1 CRYZL1 CTF1 DCUN1D5 DHRS9 DIPK1C FMO3 FOXO1 GALK2 ING4 ITPK1 KCTD2 KRT19 LRRN1 MAPK6 MOB4 MTMR7 OTULIN PHGDH PSG5 PSMB10 RDH16 RFNG S100A13 SNRPF SPC25 ST8SIA1 TBCA TCF12 TP53I11 VPS29 WNT10B ZW10

Column: 41591_2025_3835_MOESM3_ESM.xlsx-Supplementary_Table_11-Unnamed_1
Genes (17): AKT2 APOE FOXO1 ING4 KRT19 LRRN1 MAPK6 MOB4 PHGDH PSMB10 SNRPF SPC25 TBCA TCF12 UBC VPS29 ZW10
